Paper: PMC10960003 (part 2 of 3)
Gene lists read by software from the paper's tables and supplementary files (Rummagene). Names were converted to human gene symbols, whatever the organism studied; row order is not kept.

Column: 41467_2024_46525_MOESM6_ESM.xlsx-sheet1-Unnamed_0
Genes (628): ABCC5 ABCC8 ABCC9 ABHD16A ABHD2 ABI3BP ABLIM1 ACSL1 ACVR1B ADCY2 ADGRL2 AHCYL1 AHR AKAP12 ALCAM ALDH2 ALDH5A1 AMIGO2 AMOTL1 AMPH ANK1 ANK3 ANO5 ANXA5 APBB1 APLP2 APOBEC2 APOL2 APOL6 AQP3 ARF5 ARFGEF3 ARHGAP18 ARHGEF3 ARHGEF6 ARRDC3 ASAH2B ASNS ASS1 ASXL3 ATCAY ATF4 ATP1B1 ATP2A3 ATP6V1A ATP6V1D ATP6V1E1 ATRX B2M B4GALT2 BAALC BAIAP2 BAIAP3 BAMBI BCHE BEX1 BEX4 BFAR BHLHE40 BHLHE41 BLOC1S6 BMP5 BRI3 BTG2 BTG3 BUB3 C14orf132 C16orf54 C1QL1 C22orf42 CA8 CABP7 CACNA1A CACNA2D1 CADM1 CADPS CALB1 CALD1 CALY CANX CARD11 CASR CBFB CBLN4 CD24 CD63 CD72 CD81 CD9 CDC50A CDC5L CDCP1 CDHR3 CDK14 CDK2AP2 CDO1 CENPO CEP57 CEP70 CFAP36 CHCHD2 CHGA CHGB CLU CNGA3 CNIH2 CNN3 COPG2 COQ10A COXFA4L3 CPB1 CPD CRELD2 CSDE1 CXADR DAD1 DCX DDIT3 DDIT4 DDR2 DEMA1 DGKB DHCR24 DHRS2 DHRS7 DHX8 DIRAS3 DLG2 DMD DMRTA1 DNAJB1 DNAJB9 DNAJC3 DPY19L3 DPYSL3 DUSP10 DUSP26 DUSP6 DYNLL1 ECEL1 EDN3 EEF1A1 EEF1B2 EEIG1 EFCAB13 EFHC2 EFR3B EGR1 EGR4 EHF EID1 EIF1 EIF3E EIF4A2 ELAVL4 EMC10 ENO1 ENTPD3 EPAS1 ERBB4 ERICH3 ERRFI1 ERV3-1 ESR2 ETV1 EXD2 EXOC6 EYA4 EYS F5 FABP5 FAM171B FAM177B FAM3B FAM3C FANCF FAR1 FAT1 FBXO38 FFAR4 FGF14 FGF23 FGFR1 FHOD3 FICD FKBP2 FKBP5 FLNB FLRT1 FMN2 FNDC3A FNDC3B FOS FOSB FRZB FXYD2 FXYD6 GABRA1 GABRB3 GABRG2 GAD2 GAS2 GATA6 GCH1 GCNT3 GHITM GHSR GJD2 GLT8D2 GNG12 GPAT4 GPC6 GPM6A GPX2 GPX3 GPX4 GRAMD1C GRIN2A GSTP1 H2AJ H3-3B HADH HAP1 HDAC9 HECA HEPACAM2 HERPUD1 HHEX HID1 HLA-B HMGCLL1 HMGN2 HNRNPA1 HNRNPA2B1 HNRNPA3 HPGD HPN HSP90B1 HSPA1A HSPA5 HSPB1 HSPD1 HSPH1 HTATSF1 IAPP ICA1L ID2 IDS IER2 IER3 IFIT1 IGSF1 INPP5F INS IRF1 ISL1 ITPR3 JMJD1C JUN KCNE4 KCNH2 KCNIP1 KCNJ2 KCNJ8 KCNK16 KCNT2 KCTD12 KCTD8 KIAA0319L KIAA1217 KIAA1328 KLF10 KRT10 KRT18 KRT40 LAMA1 LCORL LDHA LDLRAD4 LEPR LEPROT LIMS1 LMO2 LMO3 LONRF2 LRATD2 LRCH2 LRFN5 LRP5 LRRC42 LRRC8B LY6H MAFB MAL2 MANF MAOB MAP1B MAP2 MAP9 MARCHF3 MAST4 MAT2A MBNL2 MCC MDFIC MDK MEIS1 MEIS2 MEST MGAT4A MIDEAS MLEC MLPH MMS22L MORC4 MPZL3 MRAP2 MRNIP MS4A8 MSL3 MSN MT-ATP6 MT-CO1 MT-CO2 MT-CO3 MT-CYB MT-ND1 MT-ND2 MT-ND4 MT2A MTHFD2 MTPN MTURN MTUS1 MUC13 MYO10 NBEAL1 NCAM1 NCAPH2 NCOA7 NDRG4 NDUFB4 NECTIN3 NEDD4 NEXMIF NIPAL2 NIPAL3 NLRP1 NNMT NOL4 NPHP1 NPHP4 NPIPB4 NPIPB5 NPTX2 NR3C1 NR4A1 NR5A2 NRP1 NSG1 NTNG1 NUAK1 NUDT4 NUDT9 NUPR1 OCIAD2 ODC1 OGDHL OPRD1 OSTC OTULINL P2RY1 PAIP2B PAK3 PAPPA2 PARVB PBXIP1 PCDH9 PCDHA4 PCF11 PCK1 PCLO PCP4 PCSK1 PCSK2 PCSK6 PDE11A PDIA6 PDK4 PDLIM4 PDX1 PEG10 PELI1 PEPD PFN2 PHACTR1 PHACTR2 PHB1 PIPOX PKDCC PKIB PLAC8 PLEKHB1 PLS3 PLXNA2 PMEPA1 PNMA8C PON2 PON3 POR PPP1R1A PRDX3 PREPL PRG4 PRKACB PRKCD PROCR PROX1 PRSS23 PRXL2A PSG5 PSIP1 PTMA PTP4A2 PTPRK PTPRM PTPRN QDPR RAB31 RAB3D RABGAP1L RADX RALYL RANBP2 RASSF6 RBP1 RBP4 REV3L RGL1 RGS17 RGS2 RGS9 RHOBTB3 RHOC RHOQ RORB RPL10 RPL12 RPL13A RPL14 RPL15 RPL18A RPL19 RPL23 RPL24 RPL26 RPL27A RPL3 RPL32 RPL34 RPL36AL RPL38 RPL39 RPL4 RPL5 RPL7 RPS12 RPS13 RPS14 RPS15A RPS20 RPS23 RPS27 RPS27A RPS28 RPS3A RPS4X RPS6 RPS6KA5 RTN4 RXRG S100A10 S100A6 SAMD5 SARAF SCAF4 SCD5 SCGN SCN1B SCN9A SDC2 SEC11C SELENOF SELENOW SEMA3E SEMA4D SERINC1 SERPINA1 SETBP1 SFT2D2 SH3BGRL3 SHISAL2B SIM1 SIPA1L2 SKP2 SLC17A6 SLC25A5 SLC2A13 SLC30A8 SLC38A1 SLC38A2 SLC3A2 SLC4A4 SLC5A8 SLC6A17 SLC7A5 SLC7A8 SLC8A1 SLC9A9 SLCO3A1 SLITRK6 SMOC1 SNAP25 SNX18 SOD2 SORL1 SOX4 SOX9 SPAG16 SPATA17 SPATS2L SPCS3 SPTBN1 SPTSSB SQSTM1 SRPRA SSR1 SSR2 SST SSTR1 ST3GAL1 ST6GAL1 ST6GALNAC5 ST8SIA4 STMN1 STXBP5L SVIL SVIP SVOP SYNE2 SYT1 SYT13 SYT16 SYT4 TAGLN2 TASP1 TBC1D1 TBC1D24 TBCC TCEAL6 TCEAL8 TCF4 TCF7L2 TENM2 TENM3 TFPI TGFBR3 THSD7A TIMP2 TJP2 TM4SF4 TMBIM4 TMED6 TMED8 TMEM130 TMEM144 TMEM150C TMEM176A TMEM176B TMEM200A TMEM37 TMEM45A TMOD1 TMOD2 TMSB4X TMX4 TNFAIP2 TNFRSF12A TNFRSF21 TOM1L2 TPD52 TPPP3 TPR TRAM1 TRIM2 TRMT9B TRPM3 TSHZ2 TSPYL1 TSR3 TSTD2 TUBB TUBB2A TXNRD1 UBE2QL1 UCHL1 UCP2 UNC5B UNC5D UQCC2 USH1C VAT1L VIM VLDLR VMP1 VOPP1 VPS36 VWA5A WASF3 WBP2 WLS XBP1 YPEL2 ZBTB20 ZFAND6 ZFHX3 ZFP36 ZNF292

Column: 41467_2024_46525_MOESM7_ESM.xlsx-sheet1-a_vs_b
Genes (711): ABCB1 ABCC8 ABRACL ACAT1 ACLY ACVR1B ADCYAP1 ADM ADRA2A ADSS2 AGPAT2 AHCYL1 AHI1 AIG1 AKR1A1 AKR7A2 ALCAM ALDH1A1 ALG5 ALKBH7 ANAPC16 ANGPT2 ANP32E ANXA5 AOPEP AP2B1 APLP2 APOH AQP3 ARF3 ARF4 ARF5 ARG2 ARID5B ARL1 ARL3 ARL6IP1 ARL6IP5 ARLN ARX ASAP1 ASB9 ASPH ASRGL1 ATP1A1 ATP2A3 ATP5IF1 ATP5MC1 ATP5MC2 ATP5ME ATP6V0E2 ATP6V1D ATP6V1E1 ATP6V1G1 B2M BAG1 BEX2 BEX4 BEX5 BHLHE41 BMP5 BRD7 BRK1 BTG3 BZW2 C14orf132 C15orf40 C19orf53 C1D C1QL1 C22orf39 C22orf42 C2CD4A CACNA2D1 CADM1 CADPS CALD1 CALM2 CALY CANX CAPS CASR CBX1 CCDC28B CCDC85B CCND1 CCPG1 CCT8 CD14 CD24 CD68 CD9 CDC50A CDKN1A CDKN1C CEBPD CENPC CFAP36 CFAP68 CFAP95 CHCHD5 CHGB CHLSN CHMP1B CHPF CHURC1 CIMAP3 CISD2 CLGN CLIP1 CLU CMAS CMPK1 CMTM8 CNP COA3 COMMD3 COMMD6 COMTD1 COPRS COX14 COX20 COXFA4 CPD CREB5 CRELD2 CRH CRYBA2 CSTB CTSD CXXC5 CYB5A CYB5R1 CYS1 CYSTM1 DAD1 DBI DCXR DDR1 DDT DEPP1 DEUP1 DHRS2 DHRS7 DLK1 DNAJB1 DNAJB9 DNAJC12 DNAJC19 DNAJC3 DNAJC7 DPP4 DPP6 DSP DSTN DUSP26 DUT DYNLL1 EBAG9 EBPL ECHS1 ECI2 EDF1 EDN3 EFHD2 EGR1 EID1 EIF2AK1 EIF3E EIF3G EIF3H EIF4A2 EIF4EBP1 ELAVL4 ELL2 ELMO1 ELOB EMC3 ENAH ENDOD1 ENO1 ENO2 ENTPD3 EPAS1 EPHX1 EPRS1 ERICH5 ERLEC1 ERO1B ETS2 EXPH5 EZR F10 FABP5 FAM120AOS FAM162A FAM177A1 FAM229B FAM3C FAM81B FAP FBXO7 FFAR1 FICD FIS1 FKBP1A FOS FTH1 FUCA1 FXYD2 FXYD3 FXYD5 G3BP2 G6PC2 GABARAPL2 GAD2 GADD45GIP1 GC GCG GCSH GJD2 GLIS3 GLRX5 GLS GNAI2 GNAS GNG4 GNL3 GOLGA2 GOLGA7B GPX2 GPX3 GPX4 GREM1 GRIA3 GSN GTF3A H1-10 H2AC25 H4C3 HABP4 HACD3 HADH HAGH HAX1 HCFC1R1 HDLBP HINT1 HINT2 HLA-A HLA-B HLA-C HLA-E HM13 HMGB1 HMOX1 HOPX HP1BP3 HSD17B12 HSPA1A HSPA1B HSPA6 HSPB1 HTATIP2 IAPP ICA1 ID3 IER3 IGFBP2 IGFBP5 IGFBP7 IL20RA ING2 INS IRX2 ISCU ISL1 JUN JUNB KIF1A KIF21A KLF6 KRT10 KRT8 KTN1 LAMTOR1 LAMTOR4 LAPTM4A LDHA LIMA1 LIMS1 LIN7B LMO1 LMO2 LRIF1 LRRFIP1 LSM5 LXN LYPLAL1 MAGEF1 MAL2 MAN1A2 MANF MAP1B MAP1LC3A MAP3K13 MAPRE3 MCUB MEAF6 MEIS2 METRN METTL5 METTL9 MGAT4A MICOS13 MLEC MNX1 MOCS2 MPC1 MPHOSPH8 MPP1 MRPL20 MRPL33 MRPL40 MRPL51 MRPL52 MRPL57 MRPS21 MRPS33 MSRB2 MT-ATP6 MT-ATP8 MT-CO1 MT-CO2 MT-CO3 MT-CYB MT-ND1 MT-ND2 MT-ND3 MT-ND4 MT-ND4L MT-ND5 MT-ND6 MT1F MT1X MT2A MTHFD2L MTIF3 MTPN MTX2 MUC13 MXRA7 MYCBP2 MYG1 MYO10 MZT1 NAA38 NACA NANS NAP1L4 NCALD NCOA7 NDFIP1 NDUFA11 NDUFA12 NDUFA2 NDUFA5 NDUFAF2 NDUFB1 NDUFB10 NDUFB4 NDUFB7 NDUFB9 NDUFS5 NDUFS6 NDUFV2 NECTIN3 NEDD8 NEFM NFE2L1 NFE2L2 NFIC NHP2 NKX2-2 NKX6-1 NLRP1 NMRK1 NOP53 NPTX2 NPY NR3C1 NRDC NSA2 NTPCR NUCB1 NUDT3 OCIAD1 OCIAD2 ODC1 OLA1 OLFM2 ORMDL1 OSBPL8 OST4 OSTC OTULINL PAK3 PALLD PAPPA2 PAPSS2 PARK7 PARL PARP1 PCDH7 PCLO PCNP PCP4 PCSK1 PCSK2 PDCD5 PDIA4 PDIA6 PDK4 PDLIM1 PDX1 PEBP1 PERP PFDN5 PFKFB2 PFN2 PGK1 PGM3 PGRMC1 PGRMC2 PHACTR2 PIGP PIN1 PITHD1 PITPNC1 PJA2 PKIB PLEKHA3 PLIN2 PLIN3 PLOD2 PLPP5 PMVK PNRC1 POLR2K POP5 POPDC3 POU2AF2 PPCS PPDPF PPP1R14B PPP1R15A PPP1R1A PPP1R2 PPP2R2B PPY PRDX1 PRDX6 PRMT2 PRSS23 PRSS3 PRUNE2 PRXL2A PSIP1 PSMA1 PSMA5 PSMB5 PSMB6 PSMB7 PSMC1 PSMC5 PSMD1 PSMD11 PSMG4 PTGS2 PTMA PTP4A3 PTS PYURF RAB3IP RALBP1 RASD1 RASSF6 RBBP8 RBIS RBP1 RBP4 REX1BD RGCC RGS16 RGS2 RGS4 RHOBTB3 RIC3 RNASEH2C RNF13 RNF130 RNF6 RNF7 RPL12 RPL18 RPL23 RPL24 RPL3 RPL34 RPL36 RPL36AL RPL37 RPL4 RPL5 RPL7 RPN2 RPS10 RPS12 RPS23 RPS25 RPS27L RPS3 RPS3A RPS4X RPS6 RSAD2 RTCB RTN3 RTRAF RXYLT1 S100A10 SAMD11 SAP18 SAT2 SCD SCD5 SCG3 SCGN SCN1B SCOC SEC11C SEC62 SEC63 SELENOM SELENOS SELENOW SEMA3E SERF2 SERP1 SERPINA1 SERPINB6 SERPINE2 SEZ6L2 SF3B5 SGMS2 SH3BGRL SH3RF1 SHISAL2B SIPA1L2 SKP1 SLC2A13 SLC30A8 SLC39A7 SLC40A1 SLC6A6 SLC7A2 SLC7A8 SLIRP SLTM SMAD9 SMIM14 SMIM24 SMIM29 SMPDL3A SNRPD2 SNRPN SNX10 SOCS2 SOD1 SOD3 SORL1 SOX4 SPATS2L SPCS2 SPCS3 SPINK1 SPRYD3 SRI SRP14 SRP72 SRPRB SRSF10 SSBP1 SSR1 SSR3 SST SSX2IP ST13 STIM2 STMP1 STRAP STUB1 STX1A STXBP1 STXBP6 SURF1 SUSD4 SVIP SWI5 SYNE2 SYT13 SYT4 SYT7 TAF7 TAGLN3 TALDO1 TCAF1 TCEA1 TCEAL2 TCEAL3 TCEAL8 TERF2IP TFDP1 TFDP2 TFF3 TFG TGFB1 TGFBR3 THUMPD3 TIMM8B TIMMDC1 TIMP2 TKT TLE1 TLE5 TM4SF4 TMBIM4 TMCO1 TMED9 TMEM123 TMEM132A TMEM150C TMEM167A TMEM176A TMEM176B TMEM205 TMEM208 TMEM230 TMEM236 TMEM258 TMEM37 TMEM45B TMOD1 TMSB4X TNFAIP8 TNFRSF12A TOMM20 TOMM7 TPD52 TPM1 TPM4 TPT1 TRAM1 TRAPPC1 TSC22D1 TSHZ2 TSLIG1 TSNAX TSPAN1 TSPAN13 TSPYL2 TSR2 TSTD1 TTC3 TTR TUBA1A TUBA1C TUBA4A TUBB TUBB2A TUBB2B TXN TXNL1 UBL5 UBXN4 UCHL1 UFC1 UFD1 UFL1 UQCC5 VDAC1 VDAC3 VEGFA VGF VIM VMP1 VPS29 WASHC3 WLS XBP1 YWHAQ ZBED11 ZBTB20 ZCRB1 ZDHHC4 ZFP36 ZMAT2 ZMYND8 ZNF326 ZNF483 ZNF503

Column: 41467_2024_46525_MOESM7_ESM.xlsx-sheet1-a_vs_g
Genes (324): ABLIM1 AGPAT5 AGT AGTR1 AKAP12 ANXA2 ANXA5 AQP3 ARMCX1 ARPP19 ASPH ATF3 ATP1B1 ATP5F1D ATP5F1E ATP5MK ATP6AP2 B2M BHLHE41 BMERB1 BNIP3 BTF3 BTG1 C11orf96 C12orf75 CALB1 CALY CARTPT CCNI CD320 CD46 CD63 CD68 CD82 CD99 CDKN1A CHCHD10 CHCHD2 CHGA CHID1 CHMP2B CIB1 CIMAP3 CITED2 CLIC1 CLU CMTM8 COTL1 COX6A1 COX6C COX7A1 COX7A2 COX7A2L COX7B COX7C COX8A CPE CPNE3 CREB5 CRH CRYBA2 CTSZ CUX1 CYCS CYSTM1 DAPK2 DDIT3 DIRAS3 DNAJA1 DNAJB1 DNAJB6 DPP4 DPP7 DPYSL3 DYNLT1 DYNLT3 EFHD2 EGFL7 EIF1 EIF1B ELF3 ENPP2 ERP29 ETV1 EZR F10 FAP FCGRT FGB FGFR1 FKBP11 FKBP2 FTL FUCA2 FXYD2 FXYD3 FXYD5 GAD2 GADD45A GADD45B GAPDH GC GCG GLS GPX3 GREM1 GSN H1-0 H1-10 H1-2 H1-4 H2AJ HERPUD1 HIGD1A HLA-A HLA-B HLA-C HLA-E HMGB3 HPGD HPS1 HSP90AA1 HSP90AB1 HSP90B1 HSPA1A HSPA1B HSPA4 HSPA5 HSPA6 HSPA8 HSPB1 HSPD1 HSPE1 HSPH1 ID2 ID4 IER3 IGFBP2 IL1RAP IL20RA IRX2 ITGA2 ITM2B ITM2C JUN JUND KCNG1 KCNMA1 KLF6 LAMP2 LDHA LIMA1 LMAN1 LRPAP1 LRRFIP1 LTAP1 LY6H MAFB MANF MAP1B MAP1LC3B MCOLN3 MDH2 MEIS1 MEIS2 MORF4L1 MPC2 MRPL18 MT-ATP6 MT-CO3 MT-CYB MT-ND1 MT-ND2 MT-ND4 MUC13 MYDGF MYL6 NAA20 NEDD4L NENF NLRP1 NMB NPM1 NPW NUCB1 NUCB2 NUDC PAFAH1B1 PALLD PAPPA2 PAPSS2 PAX6 PCDH9 PCLO PCSK1 PCSK2 PDIA3 PDK4 PDLIM1 PEMT PFDN2 PHACTR2 PIGT PKIB PLAAT3 PLEKHA1 PLEKHB2 PLIN2 PLIN3 PLP2 POPDC3 POU2AF2 PPA1 PPIB PPP1R15A PPP1R1A PPP2R2B PPY PRDX4 PRDX5 PRG4 PRKACB PRSS23 PRSS3 PSMB1 PXK RAB11FIP1 RBM39 RBP1 RETREG1 RGS4 RHEB RHOA RHOBTB3 RPL12 RPL22L1 RPL26 RPL27 RPL30 RPL38 RPL39 RPL7A RPLP0 RPS16 RPS18 RPS19 RPS2 RPS7 RPS8 RSAD2 RSRC2 S100A10 SAMD11 SAT1 SCG2 SCG5 SDC2 SDF2L1 SEC11C SELENOK SELENOM SEM1 SERINC2 SERTM1 SH3GLB1 SHISAL2B SIL1 SLC22A17 SLC25A5 SLC39A1 SLC7A2 SLC7A8 SMIM24 SNRPB SOD2 SOX4 SPAG9 SPINT2 SPOCK1 SQSTM1 SRSF5 SSR2 SSR4 SSX2IP STIP1 STMN2 STX3 SYNE2 TAGLN2 TFPI THSD7A TM4SF1 TMBIM6 TMED10 TMEM176A TMEM176B TMEM236 TMEM54 TPM3 TPM4 TPPP3 TPT1 TRIB3 TSPAN3 TTR TUBA1A TUBB2A TUBB2B TXNRD1 UBE2D2 UBE2D3 UCHL1 UQCR11 UQCRB UQCRFS1 VEGFA VGF VIM VMP1 YBX1 ZFP36 ZNF292 ZNF503 ZNF555

Column: 41467_2024_46525_MOESM7_ESM.xlsx-sheet1-a_vs_d
Genes (321): ABCB1 AGPAT5 AGT AKAP12 ALDH1A1 ANGPT2 ANXA2 ANXA5 APOH AQP3 ARID5B ARMCX1 ARX ASCL1 ASPH ATP5IF1 ATP5ME ATP6V1D ATP6V1G1 B2M BAIAP3 BCLAF1 BEX1 BEX2 BEX4 BHLHE41 BMP5 BTG3 C12orf75 C1QTNF4 C22orf42 CABP7 CACNA2D1 CADM1 CADPS CALD1 CALY CASR CD164 CD24 CD44 CD9 CD99 CFAP20 CFAP95 CHGA CHLSN CITED2 CLU CNP COTL1 CPB1 CREB5 CRH CRIP2 CRYBA2 CSTB CTSZ CXADR CYSTM1 DAPK2 DAPL1 DDAH2 DDIT3 DHRS2 DHRS7 DIRAS3 DNAJB1 DPP4 DPYSL3 DSTN DUSP26 DYNLL1 ECEL1 EDN3 EGR1 EHF ELF3 ELL2 ERLN EZR F10 FAP FFAR4 FILIP1L FNIP2 FOS FOSB FTL FXYD3 FXYD5 GABRB3 GAD2 GADD45A GADD45G GAL GAST GC GCG GLS GNAS GNG4 GPX3 GPX4 GRIA3 H1-0 H1-10 H1-2 H3-3B H4C3 HADH HHEX HIGD1A HLA-A HLA-B HLA-E HMGB1 HMGN2 HSP90AA1 HSP90B1 HSPA1A HSPA1B HSPA5 HSPB1 HSPH1 IAPP ID4 IER2 IER3 IFI27L2 IGFBP2 IGFBP7 IRX2 ISL1 ITM2B JUN KCNMA1 KLF6 KRT10 KRT8 LAPTM4B LARP6 LEPR LIMA1 LIMS1 LMCD1 LMO2 LRPAP1 LRRFIP1 LY6H MAFB MAGEF1 MAL2 MAP1B MAP9 MCC MDK MEIS2 METRN MOB1B MRPL52 MT-ATP6 MT-CO1 MT-CO2 MT-CO3 MT-CYB MT-ND1 MT-ND2 MT-ND3 MT-ND4 MT-ND5 MT-ND6 MT1F MT1X MT2A MTPN MUC13 MYL6 NAA20 NBL1 NDUFA11 NDUFB1 NDUFB2 NDUFB4 NDUFS6 NECTIN3 NEDD4L NLRP1 NPW NPY NR0B1 NSG1 NUCB1 OCIAD2 ODC1 OSTC PAK3 PALLD PAPSS2 PCLO PCP4 PCSK1 PCSK2 PDK4 PDLIM1 PDLIM4 PDX1 PEBP1 PEMT PIGT PKIB PLEKHA1 PLEKHB2 PLIN2 PLIN3 PON3 POPDC3 POU2AF2 PPDPF PPP1R14B PPP2R2B PPY PRG4 PRKACB PRSS23 PRSS3 PSIP1 PTP4A3 QDPR RASSF6 RBBP8 RBP1 RBP4 RGCC RGS2 RGS4 RHOBTB3 RNASEH2C RPL23 RRAS2 RSAD2 S100A11 S100A6 SCGB2A1 SCGN SCN1B SEC11C SEC61B SEC61G SELENOM SELENOW SERF2 SERPINB1 SERPINE2 SH3BGRL3 SHISAL2B SLC17A6 SLC38A1 SLC40A1 SLC7A14 SLC7A2 SLIRP SMIM22 SMIM24 SORL1 SOX4 SPART SPINK1 SPTBN1 SQSTM1 SRP14 SSH2 SST SSX2IP STX3 SVIP SYNE2 SYT1 SYT13 TAPBP TCEAL2 TCEAL6 TENM3 TFPI THSD7A TLE1 TM4SF4 TMBIM4 TMEM176A TMEM176B TMEM236 TMEM45B TMEM54 TMSB10 TMSB4X TNFRSF12A TOMM7 TP53I13 TPD52 TPM4 TPPP3 TRIB3 TSHZ2 TSPAN3 TSTD1 TTC3 TTR TUBA1A TUBB2A TUBB4B TXNRD1 UBE2D1 UBL5 UCHL1 UGDH UNC5B VGF VIM VMP1 ZFP36 ZNF555

Column: 41467_2024_46525_MOESM7_ESM.xlsx-sheet1-a_vs_e
Genes (491): ABHD12 ACSL1 ACTB ACTG1 AGPAT5 AHI1 AK5 AKAP12 AKR1C3 ALCAM ALDH1A1 ANG ANK3 ANKRD12 ANXA13 APOH APP AQP3 ARF1 ARHGEF12 ARMCX1 ASGR1 ASPH ATF4 ATF7IP2 ATP1B1 ATP2B1 ATP5F1B ATP5F1D ATP5F1E ATP5MG ATP5MJ ATP5MK ATP6AP2 ATP6V0A1 ATP6V0B ATP6V0D1 ATRAID AZGP1 B2M BAALC BCAM BRI3 BSG BTF3 BTG1 C12orf75 CALD1 CAMLG CARHSP1 CCDC47 CCNI CCT6A CD44 CD46 CD63 CD9 CD99 CDCP1 CDHR5 CDK6 CDKN2A CETN2 CHCHD10 CHGA CHGB CHMP1B CIB1 CIMAP3 CIRBP CITED2 CKB CLGN CMTM8 CNBP CNTN1 COTL1 COX4I1 COX6A1 COX6B1 COX6C COX7A1 COX7A2 COX7A2L COX7B COX7C COX8A CPE CPM CPNE3 CREB5 CRH CRIP2 CRYBA2 CST3 CTSB CTSZ CXADR CYC1 CYSTM1 DAB2 DDIT3 DEFB1 DHRS3 DIRAS3 DPP6 DSP DYNLT3 EDIL3 EEF1A1 EEF1B2 EEF1D EEF2 EFNA1 EGFL7 EGR1 EIF1 EIF3F EIF3L EIF4B EIF5A EMC10 EMC7 EMP2 EPB41L3 EPHX1 ERO1B ERP29 ETV1 EZR FABP5 FAM135A FAM3B FAM81B FAU FGF14 FKBP11 FRZB FTL FUCA2 FXYD2 FXYD3 FXYD5 FXYD6 GAD2 GADD45A GADD45G GAPDH GC GCG GCH1 GHRL GLS GNAS GNG5 GOLGA4 GPI GPX3 GRIA3 GRINA H1-10 H1-4 H3-3B HEBP2 HEPACAM2 HERPUD1 HES4 HIGD1A HMGB3 HNRNPA1 HNRNPD HPS1 HSP90AA1 HSP90AB1 HSP90B1 HSPA1A HSPA1B HSPA4 HSPA5 HSPD1 HSPE1 HSPH1 ID1 ID3 ID4 IDS IGFBP2 IGFBP7 IL1RAP IL6ST INHBA INS IRX2 ITM2B ITM2C JUN JUND KCNK1 KCNK3 KCNMA1 KDELR1 KRT18 KRT19 KRT8 LAMP2 LAPTM4A LAPTM4B LGALS3BP LIMA1 LIMCH1 LITAF LMAN1 LMNA LMO1 LMO2 LPGAT1 LTAP1 LY6H MAB21L4 MACROD2 MAFB MAPRE1 MARCHF3 MARCKSL1 MCRIP2 MDH2 MGLL MIA2 MORF4L1 MRPL18 MT-ND3 MT-ND4L MT2A MTUS1 MUC13 MYL6 MYO1B NAA20 NACA NAMPT NAP1L1 NCALD NDUFA1 NDUFC1 NIPBL NIPSNAP1 NLRP1 NNMT NPM1 NUCB1 NUCB2 NUDC OPRK1 OSBPL8 P4HB PABPC1 PAFAH1B1 PAK3 PALLD PAM PAPPA2 PAX6 PCBP2 PCDH17 PCMT1 PCP4 PCSK1 PCSK2 PDIA3 PDK4 PDLIM1 PDLIM4 PDZD8 PEMT PER3 PHACTR2 PHF1 PHGR1 PHTF2 PKIB PLAC8 PLD3 PLEKHA1 PLEKHB2 PLK2 PLOD2 PNISR POPDC3 PPA1 PPIB PPP1R1A PPP2R2B PRNP PROC PRSS23 PSAP PTP4A3 PTPRN PTTG1IP QDPR QPCT RAB3IP RAC1 RACK1 RBCK1 RBM25 RBM3 RBP1 RBP4 RCAN2 RGS4 RHBDD2 RHOBTB3 RHOC RNASEH2C RNF145 RPL10A RPL11 RPL12 RPL13 RPL13A RPL15 RPL18 RPL18A RPL19 RPL21 RPL22 RPL23A RPL24 RPL26 RPL27 RPL27A RPL28 RPL29 RPL30 RPL31 RPL32 RPL34 RPL35 RPL35A RPL36 RPL37 RPL37A RPL38 RPL39 RPL4 RPL41 RPL5 RPL6 RPL7A RPL8 RPL9 RPLP0 RPLP1 RPLP2 RPS10 RPS11 RPS12 RPS13 RPS14 RPS15 RPS15A RPS16 RPS18 RPS19 RPS2 RPS20 RPS21 RPS23 RPS24 RPS25 RPS27 RPS27A RPS28 RPS29 RPS5 RPS6 RPS7 RPS8 RPS9 RPSA RUFY3 S100A6 SAT1 SCD SCG2 SCG5 SCGB2A1 SCGN SEC24D SELENOK SELENOM SELENOW SEM1 SEMA3E SERPINA1 SERPINB1 SERPINB6 SH3GLB1 SHISAL2B SIL1 SLC22A17 SLC25A3 SLC25A36 SLC25A5 SLC25A6 SLC30A8 SLC36A4 SLC38A1 SLC3A2 SLC40A1 SLC7A2 SLC7A8 SMIM24 SNRPB SNRPG SOX4 SPAG9 SPART SPCS1 SPINK1 SPINT2 SPON2 SPTSSB SQSTM1 SSH2 SSR4 SSX2IP ST13 STX3 STXBP1 SURF2 SYT5 TAPBP TCEAL2 TCP1 TFF3 TIMP1 TM4SF1 TM4SF4 TM4SF5 TMA7 TMBIM6 TMED10 TMED3 TMEM106B TMEM176A TMEM236 TMEM258 TMEM45B TMEM9 TMOD1 TMSB4X TNFRSF12A TNFSF10 TOMM20 TPM3 TPPP3 TPT1 TRIB3 TRMT112 TRNP1 TSC22D1 TSHZ2 TSPAN3 TSTD1 TTC3 TTR TUBA1B TUBA1C TUBB TUBB2A UBA52 UBE2B UBE2D1 UCHL1 UNC5B UQCR11 UQCRB UQCRQ VAMP2 VEGFA VGF VIM VSTM2L VTN YBX1 YIF1A YWHAH YY1 ZFP36

Column: 41467_2024_46525_MOESM7_ESM.xlsx-sheet1-b_vs_g
Genes (1082): A1BG ABCB1 ABCC8 ABHD12 ABHD3 ABRACL ACP1 ACTR10 ADCYAP1 ADM ADRA2A ADRM1 AGT AGTR1 AHCYL1 AIMP1 AK3 AKAP12 AKR7A2 ALCAM ALDH1A1 ALG5 ALKBH7 ANAPC13 ANAPC16 ANP32A ANP32B ANP32E ANXA11 ANXA2 ANXA7 AOPEP APH1A APLP2 APOH APP AQP3 ARF4 ARF5 ARFGAP3 ARG2 ARHGEF9 ARID5B ARL1 ARL2 ARL6IP1 ARL6IP5 ARLN ARPC3 ARPC5 ARPP19 ARX ASAH1 ASAP1 ASB9 ASPH ATF3 ATG3 ATP1B1 ATP5F1C ATP5F1E ATP5IF1 ATP5MC1 ATP5MC2 ATP5MC3 ATP5ME ATP5MG ATP5MJ ATP5MK ATP5PF ATP6AP2 ATP6V0B ATP6V0E1 ATP6V1D ATP6V1E1 ATP6V1G1 ATRAID BACE2 BCAP31 BCAS2 BEX2 BEX4 BEX5 BFAR BHLHE41 BMERB1 BNIP3 BRD7 BRI3 BRK1 BTF3 BTF3L4 BTG1 BTG3 BUD23 BZW1 C11orf96 C12orf57 C12orf75 C14orf132 C15orf61 C19orf53 C1D C1QBP C1QL1 C1orf122 C22orf39 C2CD4A C2CD4B C2orf69 C8orf33 CACYBP CADM1 CALCOCO2 CALD1 CALM1 CALR CALU CALY CAMLG CANX CAPS CARD11 CARTPT CBX1 CCDC28B CCDC47 CCDC85B CCNB1IP1 CCNI CCT3 CCT4 CCT5 CCT6A CCT8 CD14 CD24 CD320 CD63 CD68 CD82 CD9 CD99 CDC42 CDC42EP3 CDKN1C CDV3 CEBPZ CEBPZOS CEP15 CFAP36 CFAP68 CFAP95 CFAP97 CHCHD10 CHCHD2 CHD5 CHGA CHGB CHMP2A CHMP2B CHMP4B CHMP5 CHPF CHURC1 CIAO2B CIB1 CIRBP CISD2 CITED2 CLDN4 CLDN7 CLGN CLIP1 CLTA CLTB CMPK1 CNBP CNP CNPY2 COA3 COPB1 COPRS COPS2 COPS9 COPZ1 COX11 COX14 COX17 COX20 COX4I1 COX5A COX5B COX6A1 COX6B1 COX6C COX7A1 COX7A2 COX7A2L COX7B COX7C COX8A COXFA4 CPD CPLX2 CPNE3 CRELD2 CSDE1 CSNK1A1 CST3 CSTB CTBS CTSD CTSL CTSZ CYB5A CYB5R1 CYCS CYS1 DAD1 DARS1 DBI DDIT3 DDOST DDRGK1 DDT DDX18 DDX21 DDX24 DEPP1 DEUP1 DHRS2 DHRS7 DIRAS3 DLGAP4 DLK1 DNAJA1 DNAJA2 DNAJB1 DNAJB9 DNAJC12 DNAJC19 DNAJC3 DNAJC7 DNTTIP2 DPM3 DPP6 DPYSL3 DSC2 DSP DSTN DUSP23 DYNLL1 DYNLT1 DYNLT3 EBAG9 EDF1 EDN3 EEF1B2 EEF2 EEIG1 EI24 EIF1 EIF1AY EIF1B EIF2A EIF2AK1 EIF2S2 EIF3D EIF3E EIF3F EIF3G EIF3H EIF3I EIF3K EIF3L EIF3M EIF4A2 EIF4B EIF4EBP1 EIF6 ELOB EMC3 EMC4 EMC7 ENDOD1 ENO1 ENO2 ENPP2 ENSA ENTPD3 EPAS1 EPHX1 EPRS1 ERLEC1 ERO1B ERP29 ERP44 ESD ETFRF1 ETS2 ETV1 FABP5 FAM135A FAM162A FAM177A1 FAM3C FAU FBXO7 FDX1 FGB FGFR1 FICD FIS1 FKBP11 FKBP2 FOS FTH1 FTL FUCA1 FUCA2 FUNDC2 FXR1 G3BP2 G6PC2 GABARAPL1 GABRB3 GAD2 GADD45A GADD45B GADD45GIP1 GC GCSH GDF15 GFPT1 GHITM GINM1 GJD2 GLRX5 GNAO1 GNAS GNG4 GNL3 GOLGA2 GOLGA4 GOLGA7B GOLT1A GPX3 GPX4 GSN GSTO2 GTF2A2 GTF2H5 GTF3A GUK1 H1-10 H1-2 H2AC25 H4C3 HABP4 HACD3 HADH HAX1 HDLBP HEBP2 HERPUD1 HIGD1A HINT1 HINT2 HLA-B HLA-E HM13 HNRNPC HOPX HP1BP3 HPRT1 HPS1 HSBP1 HSD17B12 HSD17B14 HSP90AA1 HSP90AB1 HSP90B1 HSPA13 HSPA1A HSPA1B HSPA4 HSPA5 HSPA8 HSPA9 HSPD1 HSPE1 HSPH1 HTATIP2 IAPP IBTK ICA1 ID2 ID3 ID4 IER3 IER3IP1 IL13RA2 IL1RAP ING2 INHBA INS ISCU ITGA2 JUND KCMF1 KCNG1 KCNK16 KCNK3 KCNMA1 KDELR1 KDELR2 KIF1A KIF21A KIF5B KIF5C LAMP2 LAMTOR5 LAPTM4A LDHB LMAN1 LMAN2 LMO1 LMO2 LRIF1 LSM12 LSM2 LSM3 LSM4 LSM5 LSM7 LTAP1 LY6H LYRM2 M6PR MAFB MAN1A2 MANF MAP1LC3A MAP1LC3B MAP3K13 MAPRE3 MCFD2 MCUB MDH2 MED8 MEIS1 METAP2 METRN METTL23 METTL5 METTL9 MICOS13 MLEC MNX1 MORF4L1 MORF4L2 MPC1 MPP1 MRFAP1 MRPL18 MRPL20 MRPL22 MRPL33 MRPL40 MRPL43 MRPL51 MRPL52 MRPL57 MRPS15 MRPS18B MRPS18C MRPS21 MRPS33 MT-ATP6 MT-ATP8 MT-CO1 MT-CO2 MT-CO3 MT-CYB MT-ND1 MT-ND2 MT-ND3 MT-ND4 MT-ND4L MT-ND5 MT-ND6 MT1X MT2A MTDH MTHFD2L MTPN MXRA7 MYCBP2 MYDGF MYG1 MYH14 MZT1 NAA20 NACA NANS NAP1L1 NAP1L4 NAPG NBL1 NCALD NCOA7 NDUFA1 NDUFA11 NDUFA12 NDUFA2 NDUFA5 NDUFA6 NDUFAF2 NDUFB10 NDUFB4 NDUFB6 NDUFB7 NDUFB8 NDUFB9 NDUFS5 NDUFV2 NECTIN3 NEDD8 NEFM NEUROD1 NFIC NHP2 NKX2-2 NKX6-1 NMRK1 NOL3 NOL7 NONO NOP10 NOP53 NPM1 NPTX2 NPW NPY NR0B2 NR3C1 NSA2 NT5C NTPCR NUCB2 NUDC NUDCD2 NUDT3 OAZ1 OCIAD1 ODC1 OLA1 ORMDL1 OSBPL8 OST4 OSTC OTULINL P4HB PA2G4 PABPC1 PAFAH1B1 PAIP2 PAPSS2 PARK7 PARL PARVB PCBD1 PCBP1 PCDH7 PCMT1 PCNP PCP4 PCSK1 PDAP1 PDCD4 PDCD5 PDE4DIP PDIA3 PDIA4 PDIA6 PDK4 PDLIM1 PDLIM4 PDX1 PDXK PEBP1 PEMT PERP PEX39 PFDN2 PFDN5 PFKFB2 PFN2 PGAM1 PGK1 PGM3 PGRMC1 PGRMC2 PHACTR2 PHF1 PHTF2 PHYH PIGP PIM3 PITHD1 PJA2 PKIB PLAAT3 PLCXD2 PLCXD3 PLEKHA1 PLEKHA3 PLEKHB2 PLOD2 PLP2 PLPP5 PMAIP1 PNPLA8 POLR1D POLR2C POLR2K POMP PPA1 PPCS PPDPF PPIB PPIG PPL PPP1R14B PPP1R1A PPP1R2 PPP2CB PPY PRDX1 PRDX2 PRDX3 PRDX4 PRDX5 PRDX6 PRELID1 PRKAR1A PRKAR2A PRKRA PRMT2 PRR13 PRXL2A PSAP PSMA1 PSMA2 PSMA3 PSMA4 PSMA5 PSMA7 PSMB1 PSMB5 PSMB6 PSMB7 PSMC1 PSMC3 PSMC5 PSMD1 PSMD11 PSMD14 PSMD4 PSMD6 PSMD7 PSMD8 PSMF1 PSMG2 PTEN PTGES3 PTGS2 PTMA PTP4A3 PTPRN PTS PXK PYURF QSOX1 RAB11FIP1 RAB14 RAB18 RAB1A RAB21 RAB2A RAB3IP RACK1 RALBP1 RAP1B RAP1GAP RASD1 RASSF6 RBCK1 RBIS RBM39 RBP4 RCN2 REEP5 RER1 RETREG1 REX1BD RGCC RGS16 RGS2 RGS9 RHEB RHOBTB3 RNASEH1 RNF114 RNF13 RNF6 RNF7 RNH1 RNMT ROMO1 RPA3 RPL10 RPL10A RPL11 RPL12 RPL13 RPL13A RPL14 RPL15 RPL18 RPL18A RPL19 RPL21 RPL22 RPL23 RPL23A RPL24 RPL26 RPL27 RPL27A RPL28 RPL29 RPL3 RPL30 RPL31 RPL32 RPL34 RPL35 RPL35A RPL36 RPL36A RPL36AL RPL37 RPL37A RPL38 RPL39 RPL4 RPL41 RPL5 RPL6 RPL7 RPL7A RPL8 RPL9 RPLP0 RPLP1 RPP25 RPS11 RPS12 RPS13 RPS14 RPS15A RPS16 RPS18 RPS19 RPS19BP1 RPS2 RPS20 RPS21 RPS23 RPS24 RPS25 RPS26 RPS27 RPS27A RPS27L RPS28 RPS29 RPS3 RPS3A RPS4X RPS5 RPS6 RPS7 RPS8 RPS9 RRAGA RRAGD RRBP1 RSL1D1 RSL24D1 RTCB RTF2 RTN4 RTRAF RWDD1 S100A10 SAMD11 SAP18 SAR1A SAR1B SARAF SAT2 SBDS SCAND1 SCARB2 SCD SCG3 SCGN SCN1B SCOC SDC2 SDF2L1 SEC11A SEC11C SEC22B SEC31A SEC61B SEC61G SEC62 SEC63 SELENOK SELENOS SELENOT SELENOW SEM1 SEMA3E SEPTIN7 SERF2 SERINC1 SERINC2 SERP1 SERPINA1 SERPINE2 SERTM1 SET SEZ6L2 SF3B5 SGMS2 SH3GLB1 SH3YL1 SHISAL2B SIL1 SIPA1L2 SIVA1 SKP1 SLC25A24 SLC25A3 SLC25A36 SLC25A4 SLC25A5 SLC30A8 SLC3A2 SLC40A1 SLC6A6 SLC7A8 SLIRP SLTM SMAP1 SMCO4 SMDT1 SMIM19 SMIM26 SMIM29 SMIM7 SNRPD1 SNRPD2 SNRPE SNRPF SNRPG SNU13 SNX3 SOCS2 SOD1 SOD3 SORL1 SPAG9 SPCS1 SPCS2 SPCS3 SPINK1 SPOCK1 SPTLC1 SQSTM1 SRA1 SRD5A1 SREBF1 SRI SRP19 SRP54 SRP72 SRPRA SRPRB SRRM2 SSB SSBP1 SSR1 SSR2 SSR3 SSR4 SST SSU72 SSX2IP ST13 STAT3 STMN2 STMP1 STRAP STUB1 STX1A STXBP1 SUB1 SUMO1 SURF1 SURF4 SUSD4 SVIP SWI5 SYF2 SYNE2 SYPL1 SYT13 SYT7 TAF10 TAF1D TAF7 TAF9 TAGLN2 TALDO1 TATDN1 TAX1BP1 TBCA TCAF1 TCEA1 TCEAL3 TCEAL8 TCP1 TECR TERF2IP TFDP2 TFF3 TFG TGFB1 TGFBR3 TGOLN2 THAP5 THRAP3 THSD7A THUMPD3 TIMM8B TIMP1 TIPRL TKT TLE1 TLK1 TM4SF1 TM4SF4 TMBIM4 TMBIM6 TMCO1 TMED10 TMED2 TMED3 TMED4 TMED7 TMED9 TMEM132A TMEM14C TMEM167A TMEM176A TMEM176B TMEM179B TMEM208 TMEM230 TMEM258 TMEM37 TMEM45B TMEM59 TMEM70 TMEM87A TMEM9B TMF1 TMOD1 TMSB4X TOMM20 TOMM7 TPD52 TPGS1 TPM3 TPPP3 TPR TPT1 TRAM1 TRAPPC1 TRAPPC4 TRMT112 TSC22D1 TSLIG1 TSNAX TSPAN1 TSPAN13 TSPYL2 TSTD1 TTC19 TTC3 TUBA1B TUBA1C TUBB TXN TXNL1 TXNL4A TXNRD1 UBA2 UBA52 UBE2B UBE2D2 UBE2D3 UBE2H UBE2M UBE2V2 UBL5 UBXN1 UCHL1 UCHL3 UFC1 UFD1 UFL1 UGDH UPF3A UQCC2 UQCC5 UQCR11 UQCRB UQCRFS1 UQCRH UQCRQ UXT VAPA VBP1 VDAC1 VDAC2 VDAC3 VEGFA VGF VKORC1 VOPP1 VPS29 WBP2 WDR45B WDR83OS WFDC2 WHAMM WLS XBP1 XRCC5 YBX1 YIF1A YIPF2 YIPF5 YIPF6 YWHAE YWHAH YWHAQ YWHAZ ZBED11 ZC3H15 ZCRB1 ZDHHC4 ZFAND1 ZNF326 ZNF706
